Paper: PMC11633998
Gene lists read by software from the paper's tables and supplementary files (Rummagene). Names were converted to human gene symbols, whatever the organism studied; row order is not kept.

Column: pone.0315437.s002.pdf-0-Unnamed_0
Genes (10): COL1A1 CXCL8 IL6 MMP9 SIRT1 SIRT3 SMAD3 SOD1 SOD2 TP53
